Gene lists read by software from the paper's tables and supplementary files (Rummagene). Names were converted to human gene symbols, whatever the organism studied; row order is not kept.

Genes (16): CD163, CD33, CD34, CD37, CD63, CD68, CD74, CD83, CEACAM6, CSF1R, FCGR1A, KIT, MRC1, MYH9, S100A8, VCAM1
Column: 41408_2019_Article_246.nxml--Marker
Caption: on each SIRPα-delineated subset showed that the 3 subsets displayed distinct phenotypes (Fig. 2h). CD**1**  Marker expression on subsets of monocytes/macrophages defined by CD14 and SIRPα expressionCD68CD163CD33CD16CD32CD64HLA-DRCD206CD115CD66cCD11bCD11cCD74S100A8CD63CD106CD37MYH9CD83Siglec-11CD117CD34Lox-1

Paper: PMC6791879
